Source: Rummagene, which extracts columns of genes from supplementary tables. Genes are given as human symbols even where the study used another organism, and not in the table's order.

Genes (6): CD14 GAPDH ITGB1 PTPRC SOX2 THY1
Column: NRR-16-1821.nxml--Genes
Caption: **Table 1**  Specific primer sequences used in sqRT-PCRForwardCD105CD90CD29CD14CD45NestinNanogSOX2GAPDH

Paper: PMC8328759
